Paper: PMC4745765
Gene lists read by software from the paper's tables and supplementary files (Rummagene). Names were converted to human gene symbols, whatever the organism studied; row order is not kept.

Column: oncotarget-06-29818.nxml--Gene_name
Caption: Neuronal processes related to the 10 genes are numbered from 1 to **2**  The list of highly up-regulated and down-regulated genes with a neuronal function detected in human control adipose tissue (AT) and AT-T2D using mRNA expressionSYT4C11ORF9/MYRFRTN4ADCYAP1PTNSCNN1AC20ORF75/LRNN4IGSF9VGFEDNRBID4LPAR3DPYSL4LAMA1SIX4
Genes (13): ADCYAP1 DPYSL4 EDNRB ID4 IGSF9 LAMA1 LPAR3 PTN RTN4 SCNN1A SIX4 SYT4 VGF
